Source: Rummagene, which extracts columns of genes from supplementary tables. Genes are given as human symbols even where the study used another organism, and not in the table's order.

Genes (1432): RPS19, CA14, LBH, MT2A, GZMA, KLF2, CYB5A, NIPAL1, SDR16C5, NSG1, HLA-DQB2, SGO2, UQCRH, THEM5, AKR1C1, GIMAP1, SFN, SGO1, MT-CO1, VRK1, ATAD5, HLA-DMB, FLNA, HOMER2, KRT18, NEDD9, BRCA1, MT-ATP6, ANXA6, DEGS1, ARHGAP11A, CLDN1, DEPDC1, GJB3, CD48, KRT7, SAA1, PTGDS, CRACR2B, KIF11, HES1, FTL, ITPRIPL2, OTULINL, CYP27A1, KANK1, CTSS, LGALS1, HLA-DQA2, DSTN, FSTL1, KLK11, PALLD, PLLP, IGFL2, TGFBR3, DEGS2, MYO5C, C2orf72, RPL12, TUBA1C, PCDH7, CLEC10A, THBS2, CHI3L1, PCLAF, PHLDA1, TP63, ROPN1B, PRC1, KCNMB1, GRP, COL1A1, KLHL23, HNRNPAB, CALML5, PEBP1, GASK1B, COL12A1, EBF1, PLA2G2A, SEPTIN4, MAD2L1, WIF1, MAP3K20, LIMD2, CALHM5, NTF3, THSD4, MATN3, LGALS7B, ITGB1, RANBP1, DTNA, CD2, RPS3, SORBS2, ASS1, EXPH5, STK17B, LY86, ITGA2, CDT1, MLPH, LSP1, HEG1, F10, ATP5MC3, NPDC1, PDK3, DNASE1L2, MCM4, SMIM5, CLDN7, IFFO2, FCER1A, CST6, EVI2A, LAMA4, S100A10, CD3D, TFAP2B, FAM89A, ACTA2, AIF1L, ACTR3B, CCL27, DUSP1, COL14A1, ENO1, RPL39, CHCHD10, MYH11, LAT, SAMHD1, ST3GAL4, ITM2C, KIF4A, SLC6A15, IL1B, SSPN, CALML3, IL6ST, TST, ILF2, FCGR2A, MIA, GLUL, CD52, PLPP3, SPARCL1, MCM5, CLCA2, CFH, NFIB, COL18A1, LMO7, ITPR1, CRISPLD1, DEK, COL17A1, PKP1, KCNK7, TWIST2, MAFB, CD1A, CAMK2N1, SORBS1, PBK, PPP1R12A, TRAPPC8, RAD23B, COL6A2, CLSPN, CD164, HLA-DQB1, TPD52L1, EFNA5, FBXO32, KRT80, ECT2, MAP1B, COL4A2, FAM171B, CYBB, RPS2, ABCC9, RRAD, HSPA2, ATP5F1B, RGS5, L1CAM, SHISA2, KRT79, GSDMA, COTL1, OMD, CENPF, STK32A, RPS8, LZTS1, GFPT1, PTPN7, FEN1, IL2RG, PDZK1IP1, DKK1, MATN2, CAVIN1, CRABP2, ANKH, ITM2A, HLA-DPB1, PCMTD1, IQGAP2, DSG1, EDN1, ICAM3, GNAI2, RPL27A, TMEM63A, HMGCS2, NCALD, ORC6, SACK1D, ESRRA, TEX9, SLC13A2, JAG2, CLEC2D, STK39, SEMA3C, EFNB2, CARD18, PCNA, RBBP8, RUNX3, MT-ND5, MFGE8, GAPDHS, TK1, MGST1, DUSP4, CDCA3, TIAM1, ESRRG, POU3F1, LRRC26, PCP4, RPS21, SLC6A17, H2AX, CXCL14, GSTA4, PDE5A, EPCAM, PFKP, KRT15, C5orf46, RPS16, PRELP, CD1C, MT-ND4, SERPINA3, FGF7, TNF, LCK, PAX3, FXYD5, GFUS, NFIX, TMSB10, KLK1, RARRES2, CD82, THY1, GMFG, SLURP1, GUCY1A1, FBXO5, EEF1B2, BCAN, NUSAP1, COBL, C1orf162, RPL32, SPRR2E, KLK10, EVI2B, KLK5, HOPX, UBE2T, CCR6, MYO5A, EFEMP1, ACKR1, HCLS1, CXCL12, CD83, PTPRT, RPL5, GDPD2, SCGB2A2, WFDC2, CREG1, FOS, SLC38A2, ITM2B, CD40LG, PLPP2, KRT2, GSTM3, RRM1, PCDH18, CD248, ENC1, CENPP, CDC42EP3, COX4I2, FXYD1, HMMR, CHRM3, SRPX, PLA2R1, TYROBP, PFKFB3, SLC1A5, FLG, FOSB, SLC40A1, SOX4, SLC24A5, SELENOM, CBLN2, DEFB1, PYGB, SDCBP, LGR6, SHOX2, AURKA, HSDL2, NECTIN1, TMEM98, RPS28, RPL34, CCDC80, DSG3, COL4A1, TSC22D1, SLC1A6, SLC25A5, CD3G, AP1S2, GATA3, KLRB1, FEZ1, LUM, OGFRL1, CD207, SMAD1, EMP2, ATP1B3, KIFC1, PLVAP, MNDA, CITED4, PLP1, KRT17, PRKACB, B2M, GRB14, CYTIP, PDLIM1, CPVL, TSPAN7, FCER1G, DIPK1C, RARRES1, MT1X, C1QC, FST, TUBB, SPOCK2, COL9A3, ANXA3, CRIP1, CENPH, DOCK5, CCL4L2, ACAP1, NDC80, ACTN1, CENPX, TM4SF18, SESN3, GLS, CRIM1, FASN, CENPK, APP, CST3, ATP2A3, ATAD2, TTK, LCN2, RPS9, RPS18, XBP1, ARLN, CRABP1, MGP, CDH1, GOLIM4, HMGB1, ID3, RPL39L, CHPT1, ACTG2, SMC2, PODXL, COPZ2, PTPRB, ABRACL, RBP7, RPL37A, SLFN5, SAT1, CSRP1, KNL1, BAG1, MCAM, TWIST1, ABHD2, FOXQ1, CRIP2, PIK3R1, SH3PXD2A, IGFBP6, BICC1, FN1, NIBAN1, LPL, MPEG1, SACK1A, TACSTD2, FMOD, EN1, KCNN4, KRT16, ISG15, SLC2A3, KRT10, HSPG2, SERPINE2, RGS2, NICOL1, DNER, CDCA8, TRAF3IP3, NCAPG, APRT, CCDC3, POF1B, FGF2, NFAT5, RASSF8, ALOX15B, CA2, ACSL4, BTG2, CCN2, MT-CYB, COX6A1, ARFGEF3, ROBO2, CLEC12B, LMO4, CD93, BBOX1, CLDN5, LAMB3, CD37, MSRB3, LOX, CIB1, STMN1, THBS1, FBXO2, H2AZ1, S100A14, DHFR, EPAS1, SPRY1, EDNRB, KRT19, CAPG, LGALSL, FKBP1A, DMKN, GSTP1, CKS2, H1-3, TROAP, CD3E, SHROOM3, ATP6V1C2, ROCK1, CD4, RUNX1, HLA-DMA, ITIH5, MS4A7, CDKN3, EMP1, LTF, SLC16A10, MZT2B, PERP, IGF1, DCD, ENTPD1, SPRR2D, EEF2K, GADD45G, TMEM45A, ATP6V0B, MKI67, TPD52, ANO1, STAC2, MUCL1, ZWINT, LY6D, CENPN, DCN, S100A11, AEBP1, GPR15LG, CDH13, VASH1, EDNRA, MAL, CDCA7L, GAS1, KLK8, MAF, FBLN5, DNMT1, RERGL, GMPR, SERPINF1, KRT6C, ALOX5AP, ANP32E, PRKAA2, MFAP4, PLCB4, TM7SF2, AQP1, RUNX1T1, SYNPO2, COXFA4L2, FABP7, CCL14, LGR5, SERBP1, CASP14, DSC2, RCN3, ENSA, CD53, SAA2, A2ML1, P2RY13, RAB3IP, PARD3B, LYPD6B, DUT, SCD, SPRR4, CHST2, GPX4, NFKBIA, KRT23, KPLCE, CYTH3, NEXN, DLK2, EGR2, CALHM6, NPNT, LAMC3, ELF3, ID2, CDHR1, F5, GJC3, TOP2A, KLK7, HLA-E, SBSN, PLK1, TAX1BP3, CHP2, PARM1, CCL5, ESCO2, FGFR1, TNNT1, NOVA1, QDPR, GJB6, ZG16B, CYP26B1, EPPK1, KCTD12, SH3BP4, FZD7, SCPEP1, ADSS2, CSF1R, RORA, HLA-B, CDC42EP5, S100A7, PDGFB, LRRN4CL, COL5A1, CRYAB, CDH5, TUBA4A, CD86, MMP2, SERHL2, MLANA, DSG2, ASPM, CDC20, BHLHE41, CCL2, TNC, WWC1, RAB25, SEMA5A, SVEP1, DYNLL1, NOTCH3, SCEL, MMRN2, AIF1, RPS15A, JAM2, TMEM176A, COLEC12, C11orf96, ANXA2, FYN, JAM3, PAG1, HLA-DRB1, ITGA6, ARL5A, NAP1L1, S100A2, RPL35A, MCM7, SLC2A10, OBP2B, IGFBP7, TPX2, CX3CR1, NUDT1, LAMA2, KIF23, CENPM, MAP7, SPON1, CDCA7, SPARC, RBPMS, TRPS1, PPFIBP2, VIM, SNRPB, MNS1, SLC1A4, ISLR, LGALS7, PIK3R3, IL18, NRN1, QPCT, A2M, CD1E, PRXL2A, COL3A1, MYO1F, DSP, KIF2C, FOXM1, HMGN2, NEGR1, INHBB, BARX2, OLFM2, SFRP2, LPP, CST7, PDPN, ABCA6, DKK2, DDR2, CD74, PPDPF, LGALS2, FHL2, TUBA1A, NCCRP1, JUP, GCLM, C1orf115, ELN, PPARGC1A, GAS6, RACK1, MUSTN1, ENPP2, ZBTB7C, PRRX1, DKK3, PLIN2, SLC2A1, LIMS2, VDAC2, KIAA1217, HS6ST1, SCUBE2, DYNLT3, LST1, CRYM, HLA-C, MMP7, TNFRSF18, PSAPL1, GLYATL2, JUNB, CLDN3, FRZB, CDKN1A, TM4SF1, RNASE1, HTRA1, TPPP3, TENM2, IMPA2, UQCRB, MTSS1, FERMT2, PHLDA2, GAS2L3, GPC6, LMO1, CKAP2, CAPNS2, LEF1, COL6A1, F3, RBP1, ITGB4, TIMP1, IER3, CCNA2, THBD, SYNM, BATF, STEAP4, AZGP1, TPM1, TFCP2L1, HIPK2, SLA, CDH11, CSTB, YWHAQ, IRX2, RPS23, CTNNBIP1, CCDC8, PLPPR4, NPY1R, CAP1, ATP6V0A4, ECM2, PRSS3, TXNIP, NCKAP1L, ZBTB16, HLA-DRA, CD109, ZFHX3, CYBA, FOXA1, FGFR2, RDH12, BCAM, NRARP, IFITM3, RGS14, TYMS, TACC3, DNAJC9, COL1A2, CTSV, S100A4, GRIA2, FLRT3, PADI2, EMCN, FZD1, GYPC, CLU, GNG11, SLCO4A1, CYP1B1, MYL9, DPT, TUBA1B, RPS6KB2, PPP1R14A, CCL4, F2R, LY6E, SLC26A2, EGFL7, BIRC5, CYSTM1, CLIC3, TINAGL1, MYCBP2, COXFA4L3, ALDH1A1, FANCI, IL32, SLC15A1, CORO1A, NPPC, PLEKHH2, MT-CO3, STK4, MELTF, RRBP1, HACD1, KIF15, PMAIP1, NHERF2, ABI3BP, APOE, NPM1, VAV3, MPPED2, HSPB1, CCNB1, SAMD5, GLDN, IGFBP4, ENG, MYLK, FLT1, FSCN1, ST6GAL1, SCGB1D2, LHX2, KTN1, CREB3L4, LDHB, KRT1, RAN, HLA-DQA1, SLC8A1, CIDEA, TBC1D10C, ICA1, TNFRSF19, MYL12A, RACGAP1, ELAPOR1, SORL1, PMP22, RPL18A, JUN, LCP1, CENPE, TBX3, EMP3, FOXC1, AGR2, BRCA2, F12, TRPM1, SOX10, JAG1, RND3, ATP6V0C, IKZF1, SOX15, PCSK1N, COL8A1, LMCD1, TBX2, ALCAM, ZIC1, PKIB, RPL28, FBLN2, CLEC14A, LMNB1, ANTXR1, CALM2, CD96, ANP32B, SREBF1, RAC2, EMB, NET1, CAV1, CA12, NUCKS1, DLGAP5, PLOD3, CLDN4, HEBP2, RPLP0, PECAM1, PDLIM3, LRATD1, GPR143, SPC25, C1QA, ELOVL4, MT1E, NCAPD2, CALCRL, TLE1, RNASE6, GJA1, FTH1, SERPINB3, TCN1, LAMA3, PDGFRA, SLURP2, ECSCR, CLDN10, PMEPA1, LAMTOR4, ASPA, NOSTRIN, ARHGAP29, NR3C1, TBC1D16, GATM, ADGRA2, VEPH1, SLIT3, PMEL, MT-CO2, KDR, JAML, CCL28, PHYHIPL, KPNA2, DST, CGNL1, WNT4, GLRX, SMIM22, ITGB2, C12orf57, STXBP6, ASCL2, SHF, NKG7, CSTA, TTYH1, LAPTM5, SQLE, CD24, ADCY4, RRM2, CA6, GINS2, LIMA1, S100A8, CNN1, TACC1, ZEB2, CHI3L2, ID4, PTGER4, TYRP1, CEBPD, HACD2, OLFML3, NPR3, SRGAP1, FMN1, PDLIM4, MCOLN3, KCNAB2, CAVIN3, ACTB, MRC2, KIF20B, RAB32, MCM3, CACNB4, LTBP4, PDZRN3, GPNMB, NMU, BASP1, KRT14, IVL, LGI3, ALDH2, NEDD4L, AURKB, SOCS2, ZFP36, UBE2C, SERPING1, MOXD1, PTN, GPSM2, SPTBN1, KCNK5, KIT, CTSW, C21orf58, SKAP1, CCN1, CEACAM6, TTC6, GIMAP4, IER2, POSTN, ARL6IP5, RPL22L1, CYYR1, SERTAD4, FGL2, NR4A1, SPINT2, LYZ, SOX9, RCAN1, EEF1A1, LAMB4, ST3GAL5, GGH, COL9A2, KLF5, HSP90AB1, PCOLCE, WFDC5, SCGB2B2, APBB1IP, VAMP5, SERPINB5, ABHD5, KRT77, RDX, PYCARD, METRNL, SLC39A8, ATF3, TP73, FERMT1, CKB, RASSF4, GLIPR1, CNKSR3, RAMP3, INPP4B, FGFR3, ETS1, ISM1, TKT, DAPK2, MACF1, PTMA, C1S, C1QTNF12, ADGRL3, SDC2, WNT10A, EGFR, SOX7, DCT, CTSH, ZCCHC24, RHPN2, YBX3, KLRK1, ECRG4, EPS8, FBN1, COX8A, RASD1, TMEM213, PALM2AKAP2, COX5B, KANK2, IL7R, DAB2, UTRN, RNF152, SOX18, ATP1B1, RCAN2, SPDEF, HNRNPA2B1, DIO2, H1-1, SPI1, APOC1, INHBA, SULF2, SULT2B1, TMEM40, TCF4, IGFLR1, COL15A1, PXMP2, ANOS1, AK1, TMEM154, KRT8, NAV2, PYDC1, LYPD3, LMNB2, NTRK2, IVNS1ABP, FBLIM1, TCEAL2, GJB2, MMP28, DIAPH3, RGS1, PLAC9, CMTM6, CREB5, ZFP36L2, APCDD1, NASP, H1-5, H2AZ2, PDCD4, CD34, PRUNE2, SNORC, FBXW7, ATP1A1, CDK1, CD84, SMC4, SELENBP1, NBEA, SCGB2A1, MAL2, LIFR, PRKG1, ARHGDIB, HNRNPA1, IFI27, MEF2A, PREX2, SPTSSB, MS4A6A, UNC5B, FCGR2B, GIMAP7, QPRT, CCNB2, ELF5, ITGBL1, PRICKLE1, TMPO, FAM13A, CKAP2L, CALD1, TNS4, CPE, CIITA, KRT6B, RPS27, IGFBP3, SGK1, SMOC2, LFNG, TNS1, HES4, MXD3, TGFBI, RPL17, GABRP, CCND1, SPRR1B, CTNNAL1, RAMP2, LY6G6C, CENPW, ZC2HC1A, GALNT7, GLTP, FABP5, CTSB, DSC1, PTPRC, FMO5, PPP1R12B, CKS1B, C12orf75, ALDH3A1, HPGDS, RETREG1, PTPRM, FAM111B, FLNB, HLA-A, CENPS, DBI, PHYHIP, CEP72, S100A6, HSD17B2, TMEM54, GPR180, LTB, COPS9, TUBB2B, SNCA, BNC2, SGCD, CLIP1, ARL4C, COL7A1, OSR1, AR, PLEK, SLC12A2, FAM184A, CDKN2B, KCNJ15, PPP1CB, ANXA1, TESC, BOC, ITPR2, SRGN, DAPL1, NUF2, TMEM176B, RECK, TYR, HMGB2, IGSF6, PTPRJ, PNLIPRP3, CSRP2, AQP3, APOD, BGN, EIF3E, MRAS, IFITM2, BMP4, VWF, RAB3B, TGFBR2, NCR3, S100B, LMOD1, MT-ND1, TIMP2, C1orf21, S100A16, CTNND2, IKZF3, PPP1R1C, RHOB, MGST3, LTBP1, CYP2U1, FYB1, ANLN, AKAP12, LYN, LSAMP, AOPEP, RHOV, CLEC7A, ANKRD44, EZH2, FMNL1, CCN3, TPM2, WNT3, CSF2RA, TSPO, SPINK5, CDA, KRT6A, MT-ND2, MIS18BP1, CYB5R1, CBR1, ANGPTL2, TMEM119, IGFBP5, VSNL1, SLC34A2, HLA-DPA1, ADIRF, SNCG, S100A9, HELLS, PLXNC1, CELF2, TMSB4X, CLMP, LHFPL6, SOD3, RAC3, NFE2L2, LCE1C, SDC1, ELK3, GRHL1, GPX2, SOSTDC1, NDRG2, BACE2, CXCR4, SFRP1, TUBB2A, ADGRL4, GTSE1, ASPN, CLEC2B, GAMT, EGR1, BTG1, PIP, RAD51AP1, PPP1R1B, SH3BGRL3, CTSC, BBLN, FIBIN, AQP5, HNRNPA3, MITF, BTG3, TGFB1I1, CTNNB1, F13A1, TGFB2, CD69, COXFA4, HCST, CDK5RAP2, GSN, TSHZ2, LURAP1L, PCSK2, S100A1, PDGFRB, IRF4, TIMP3, CEP55, VCAN, PTTG1, TAGLN, EPHX3, EPHA4, IRF1, CNFN, RASSF10, NR2F2, CMYA5, TSPAN8, GOLM1, KRT5, LARP6, MXRA8, PLN, COX4I1, EHBP1, MARCKSL1, RBM47, GEM, MEF2C, TNXB, CENPA, SERPINB4, ETS2, ID1, HYAL2, GPSM3, GPM6B, DTYMK, GZMM, C19orf33, CAPN3, SEPTIN7, PHGDH, ALX1, BIRC3, CD59, SCRG1, ENTREP1, COL6A3, SLPI, ADGRF5, ENDOU, KRTDAP, GPR183, SMCO4, DSC3, FCGBP
Column: 41467_2026_70153_MOESM4_ESM.xlsx-Supplementary_Table_2-Maker_gen-Unnamed_2

Paper: PMC13062005
